Source: Rummagene, which extracts columns of genes from supplementary tables. Genes are given as human symbols even where the study used another organism, and not in the table's order.

Genes (2199): AAR2, AARSD1, AATF, ABCA1, ABCA7, ABCE1, ABHD3, ABHD4, ABHD5, ABLIM1, ABR, ABTB1, ACAA1, ACAD11, ACAP2, ACIN1, ACSL6, ACTB, ACTBL2, ACTN1, ACTN3, ACTR1A, ACTR3, ACVR1C, ADAM17, ADAM19, ADAM8, ADAMTS4, ADAMTSL5, ADARB1, ADAT2, ADGRE3, ADGRG3, ADIPOR1, ADM, AFTPH, AGER, AGFG1, AGO1, AGO2, AGO4, AGPAT1, AGPAT2, AGTPBP1, AHCTF1, AIM2, AIRIM, AKAP10, AKAP11, AKIRIN1, AKIRIN2, AKT3, ALDH18A1, ALDH9A1, ALDOA, ALG10B, ALG1L2, ALOX5, ALOX5AP, ALPK1, ALPL, ALPP, AMD1, AMER1, AMFR, AMMECR1, AMZ2, ANAPC1, ANGEL1, ANGEL2, ANKH, ANKHD1, ANKRD11, ANKRD13A, ANKRD13C, ANKRD13D, ANKRD18A, ANKRD36, ANKS1A, ANKS3, ANO10, ANP32A, ANP32D, ANTXR2, ANXA11, ANXA3, AP1G1, AP1M1, AP3B1, AP3D1, AP3M2, AP4B1, AP4S1, AP5Z1, APBA2, APBB1, APBB1IP, APC, APH1B, APLP2, APMAP, APOBR, AQP5, AQP9, ARAP1, ARB2A, AREL1, ARF3, ARF5, ARFGAP3, ARFGEF1, ARFGEF2, ARFRP1, ARHGAP15, ARHGAP19, ARHGAP25, ARHGAP26, ARHGAP27, ARHGAP30, ARHGAP9, ARHGDIB, ARHGEF17, ARHGEF19, ARHGEF40, ARHGEF9, ARID3A, ARID3B, ARIH1, ARL11, ARL8A, ARLN, ARMC7, ARPC1B, ARPC2, ARPC3, ARPC4, ARPC5, ARRB2, ARSA, AS3MT, ASAH1, ASF1A, ASH2L, ASMTL, ASPH, ASPRV1, ATAD3A, ATAD3B, ATF6, ATF7IP, ATG16L2, ATG7, ATG9A, ATIC, ATMIN, ATP11A, ATP13A2, ATP2A3, ATP5F1E, ATP5PF, ATP6AP1, ATP6V0A1, ATP6V0B, ATP6V0C, ATP6V0D1, ATP6V0D2, ATP6V0E1, ATP6V1C1, ATP6V1E1, ATP7A, ATR, ATXN1, ATXN10, AURKAIP1, AVL9, B2M, B3GNT5, B3GNT8, B3GNT9, BACE1, BACH1, BAG2, BAG3, BAG6, BAIAP2, BANP, BASP1, BAZ1A, BAZ1B, BBC3, BBIP1, BCAP31, BCAT2, BCKDHB, BCKDK, BCL11B, BCL6, BCORL1, BEST1, BICD2, BICDL2, BID, BIN3, BLOC1S1, BMAL1, BMI1, BMS1, BMX, BOD1L1, BORCS8, BRAP, BRD3, BRD4, BRI3, BRI3BP, BRMS1, BROX, BRWD3, BST1, BTG1, BTG2, BTN2A1, BTRC, BUD23, C10orf105, C16orf54, C17orf67, C19orf25, C19orf38, C1R, C1RL, C1orf159, C1orf52, C1orf56, C20orf141, C20orf204, C2CD2, C2orf68, C5AR1, C5orf63, C6orf47, C6orf89, C8orf33, C9orf72, CA4, CAB39, CACNA1E, CACUL1, CALM1, CALM3, CAMK1D, CAMK2D, CAMK2G, CAMK4, CAMKK2, CAMSAP1, CANT1, CAP1, CAPNS1, CAPZA1, CAPZB, CARD19, CARHSP1, CARS2, CASC3, CASK, CASKIN1, CASP8, CASP8AP2, CASP9, CATSPER2, CBFA2T2, CBLB, CBX1, CCDC125, CCDC126, CCDC14, CCDC149, CCDC47, CCDC50, CCDC66, CCDC69, CCDC71L, CCL28, CCNB1IP1, CCNC, CCNDBP1, CCNE1, CCNG2, CCNK, CCNY, CCPG1, CCSAP, CD177, CD2BP2, CD300A, CD300LF, CD302, CD46, CD53, CD58, CD63, CDA, CDC123, CDC34, CDC37, CDC50A, CDIPT, CDK14, CDK19, CDK5R1, CDK7, CDKN2D, CDV3, CEACAM4, CEBPA, CEBPB, CELF1, CELF2, CEMIP2, CENATAC, CENPH, CEP290, CEP43, CEP44, CEP72, CERS3, CFAP45, CFAP58, CFAP68, CFAP92, CFAP97, CFH, CFLAR, CFP, CHD6, CHEK2, CHFR, CHIC1, CHIC2, CHMP1A, CHMP1B, CHMP2A, CHMP3, CHORDC1, CHPF2, CHRNA10, CHST11, CHST15, CHTOP, CIDEB, CIDEC, CIMIP2A, CKAP4, CKLF, CLCC1, CLEC2D, CLEC4E, CLIC1, CLIP1, CLK1, CLPX, CLTB, CMTM6, CMTM7, CMTR2, CNBP, CNN2, CNOT10, CNOT3, CNPY3, CNTD1, CNTNAP3, CNTNAP3B, CNTRL, COG2, COG5, COQ10A, COQ10B, COQ4, COQ6, CORO1C, CORO7, COX11, CPAP, CPEB4, CPLANE1, CPPED1, CPQ, CPSF7, CPT2, CR1, CR1L, CRACR2B, CRCP, CREB3L2, CREB5, CREBBP, CREBZF, CRLF3, CROCC, CSAD, CSF2RA, CSF2RB, CSF3R, CSGALNACT1, CSGALNACT2, CSNK1G2, CSNK1G3, CTAGE4, CTBS, CTDNEP1, CTDSP2, CTNNA1, CTSA, CTSD, CUEDC1, CUL3, CUL4B, CUX1, CWC15, CXCL1, CXCL16, CXCL2, CXCR2, CXCR4, CYB5A, CYB5R1, CYB5R4, CYBA, CYBC1, CYP4F2, CYP4F3, CYP4V2, CYRIA, CYRIB, CYSTM1, CYTH1, CYTH2, CYTH4, CYTIP, D2HGDH, DAAM2, DACH1, DAPK2, DAPP1, DAZAP2, DBN1, DCAF17, DCANP1, DCTN2, DCTN3, DDHD2, DDIT3, DDR1, DDRGK1, DDX55, DDX59, DECR1, DEDD, DEDD2, DEGS1, DENND10, DENND11, DENND3, DENND5A, DERL2, DGAT2, DGCR2, DGKD, DGKZ, DGLUCY, DHRS7, DHX34, DICER1, DIS3L2, DLAT, DLGAP4, DMAC1, DNAAF10, DNAAF2, DNAH14, DNAJC17, DNAJC19, DNAJC24, DNAJC27, DNAJC3, DNAJC30, DNAJC5, DNASE1L1, DNASE1L3, DNM2, DNMT1, DNMT3A, DNTTIP1, DOCK10, DOCK5, DOCK8, DOCK9, DOK1, DOK3, DOK4, DPEP2, DPH2, DPH3, DPY19L4, DPYD, DRC8, DRICH1, DTX1, DTX2, DUS1L, DUSP1, DUSP14, DUSP15, DUSP18, DYNLT1, DYSF, DZANK1, E2F3, EBLN2, ECE1, EDEM3, EEF2KMT, EEIG1, EEPD1, EFHD2, EFNA4, EGFL8, EGLN1, EGLN2, EHBP1L1, EHD1, EID2B, EIF2AK3, EIF2B5, EIF4A3, EIF4EBP2, EIF4G3, ELF1, ELL, ELOF1, ELOVL1, ELOVL5, EMC1, EMC3, ENKD1, ENTPD1, EPB41, EPHX3, EPM2AIP1, EPN1, EPOR, EPRS1, EPS15L1, ERBIN, ERF, ERGIC1, ERICH4, ERLIN1, ERLIN2, ERMARD, ETAA1, ETS2, EVI2A, EVI2B, EVL, EWSR1, EXD3, EXOC1, EXOC3, EXOC6, EXOC7, EXOC8, EXOSC10, EXOSC2, EXTL3, F11R, F12, F2RL1, F5, F8A1, F8A2, FADD, FAM107B, FAM120A, FAM120B, FAM151B, FAM161A, FAM209A, FAM209B, FAM241B, FAM32A, FAM3C, FAM53C, FAM76A, FAR1, FAR2, FARSA, FAS, FBRS, FBXL5, FBXO11, FBXO21, FBXO33, FBXO38, FCAR, FCGR2A, FCGR2C, FCGR3A, FCGRT, FCHO1, FCHO2, FCRL3, FES, FGD3, FGD4, FGFR4, FGGY, FGR, FHIP1B, FHIP2A, FKBP15, FLAD1, FLII, FLOT1, FMNL3, FNBP4, FNDC3B, FNDC9, FNIP1, FOS, FOSL2, FOXN3, FOXO3, FOXO4, FPR1, FRAT1, FRAT2, FRMD8, FRY, FTH1, FTL, FURIN, FYCO1, GAB2, GABARAP, GABARAPL1, GABARAPL2, GADD45A, GADD45G, GALNS, GALNT14, GALNT7, GAPVD1, GARIN5B, GATAD2A, GBE1, GCA, GCOM1, GDAP2, GDE1, GDI2, GDPD3, GET4, GFPT1, GGA2, GGT1, GGT7, GIMAP5, GINM1, GIT2, GLIPR2, GLMP, GLO1, GLRX, GLT1D1, GLTP, GLUL, GMFB, GMFG, GMIP, GMPR2, GNA11, GNA13, GNAI2, GNAI3, GNAQ, GNAS, GNB2, GNG10, GNG5, GNL3, GOLGA6L10, GOLGA6L9, GOLGA7, GOLGB1, GOLM2, GON4L, GORAB, GPATCH2, GPATCH4, GPC1, GPR107, GPR108, GPR137B, GPR155, GPR160, GPR161, GPR183, GPR27, GPRASP1, GPRIN3, GPS2, GPSM2, GRAMD1A, GRB10, GRB2, GRK2, GRK6, GRPEL2, GSK3B, GSKIP, GSR, GTF2I, GTF2IRD2B, GTF3C3, GUCD1, GYG1, H2AC12, H2AC14, H2AC15, H2AC19, H2AC21, H2AC6, H2AC7, H2AJ, H2BC11, H2BC12, H2BC13, H2BC14, H2BC15, H2BC17, H2BC18, H2BC21, H2BC3, H2BC5, H2BC9, H3-3A, H3-3B, H3-4, H3C13, H3C3, H3C6, H3C7, H3C8, HAAO, HABP4, HACD4, HADHB, HAGHL, HAL, HAPSTR1, HARBI1, HAUS4, HAUS5, HAUS6, HBP1, HCK, HCLS1, HDAC4, HDAC8, HEATR5B, HECA, HECW2, HEMK2, HERPUD2, HIC2, HIPK1, HIPK3, HK3, HKDC1, HLA-A, HLA-C, HLA-E, HLA-F, HLA-G, HMGB2, HMGCL, HMGCR, HMGN2, HNRNPA1, HNRNPA1L2, HNRNPC, HNRNPH2, HNRNPK, HNRNPU, HOOK1, HPCAL1, HRH2, HS1BP3, HSD17B11, HSDL2, HSP90AB1, HSP90B1, HSPA1A, HSPA1L, HSPA6, HSPA8, HSPBAP1, HSPH1, HTATIP2, HTRA2, HYCC2, HYLS1, IARS1, ICAM1, ICAM3, IDH3G, IDS, IER2, IFITM2, IFNAR1, IFNAR2, IFNGR2, IFRD1, IFT20, IGF2R, IGFBP3, IK, IKBIP, IL10RB, IL13RA1, IL17RA, IL1B, IL1R1, IL1R2, IL4R, IL6R, ILF3, ILKAP, IMMT, IMPA2, IMPDH1, IMPDH2, ING5, INHBB, INKA2, INPP5A, INPP5E, INPP5F, INPP5K, INSC, INTS14, INTS4, IPMK, IPO9, IQCK, IQGAP1, IQSEC1, IRAG1, IRAG2, IRAK3, IRAK4, ISCU, IST1, ISY1, ITGA6, ITGAM, ITGAX, ITGB4, ITM2B, ITPK1, ITPKC, ITPRID2, ITPRIP, IVNS1ABP, JADE2, JAML, JARID2, JDP2, JKAMP, JMJD6, JMY, JPT1, JTB, KAT2A, KATNBL1, KBTBD2, KBTBD7, KCNAB2, KCNE3, KCNJ15, KCTD2, KDF1, KDM2A, KDM4B, KDM6A, KDM6B, KDSR, KIAA0319, KIAA0513, KIAA2013, KIF13A, KIF1B, KIF27, KIF3C, KIF5C, KLF12, KLF16, KLF6, KLF7, KLHDC1, KLHL14, KLHL2, KLHL21, KLHL3, KLHL42, KLHL6, KLHL8, KMT2A, KMT2C, KMT2E, KNOP1, KPNA2, KPNA4, KPNA5, KREMEN1, KRTAP12-2, KRTAP9-1, KTI12, LAMP2, LAMTOR1, LAMTOR3, LAMTOR4, LAMTOR5, LANCL1, LAPTM5, LARP4, LASP1, LAT2, LBR, LCOR, LCP1, LCP2, LDHB, LETM2, LILRA1, LILRA2, LILRA5, LILRB2, LILRB3, LILRB4, LIMK2, LIN37, LIPT1, LITAF, LIX1L, LMBR1, LMBRD1, LMNB1, LMO4, LMTK1, LONP2, LPAR2, LPCAT3, LPIN1, LRFN1, LRIG2, LRPAP1, LRRC25, LRRC27, LRRC4, LRRFIP1, LRRK2, LRWD1, LSM10, LSM14A, LSM14B, LSMEM1, LTAP1, LTB4R, LTBR, LUC7L, LUC7L2, LY9, LY96, LYL1, LYN, LYPLA1, LYPLA2, LYPLAL1, LYST, MACROD2, MACROH2A1, MAEA, MAFK, MAK, MAK16, MALT1, MAML3, MAN1A1, MAN2A2, MANBA, MANBAL, MANSC1, MAP1LC3B, MAP2K2, MAP2K3, MAP2K4, MAP2K7, MAP3K11, MAP3K2, MAP3K20, MAP3K3, MAP3K4, MAP3K5, MAP3K8, MAP4, MAP7D1, MAP9, MAPK1, MAPK14, MAPK3, MAPKAPK2, MAPKAPK3, MARCHF7, MARCHF9, MARCKS, MARK2, MAST3, MAVS, MAX, MBD4, MBIP, MBOAT2, MBOAT7, MBP, MCL1, MCMBP, MCPH1, MCTP1, MCTP2, MCUB, MDFIC, MDM2, MDM4, ME2, MECP2, MED11, MED13, MED18, MED25, MED8, MEF2B, MEFV, MEGF9, METRNL, METTL25B, METTL2A, MEX3D, MFSD1, MGA, MGAM, MGRN1, MIA2, MICU1, MID1IP1, MID2, MIDN, MIEN1, MIER1, MIER2, MIGA1, MINDY1, MINDY3, MIS12, MKLN1, MKNK2, MKRN1, MLLT6, MLPH, MLX, MMADHC, MME, MMP25, MNT, MOB3A, MOSPD2, MPC2, MPHOSPH9, MPP1, MPRIP, MPZL1, MPZL3, MRNIP, MRPL28, MRS2, MRTFA, MSANTD2, MSL1, MSL3, MSRA, MSRB1, MSRB2, MTERF4, MTF1, MTHFD1, MTMR10, MTMR3, MTPAP, MTPN, MTR, MTRF1L, MTX1, MUL1, MUTYH, MVP, MXD1, MXD3, MXI1, MYADM, MYBBP1A, MYBPC3, MYC, MYCBP, MYD88, MYH9, MYL12B, MYL6, MYLIP, MYO1F, MYO5A, MYO9B, N4BP2, N4BP2L2, NAA25, NAB1, NABP1, NADK, NADSYN1, NAMPT, NARS2, NASP, NAT1, NAT10, NAT9, NAXE, NBEAL2, NBR1, NCAPD3, NCF1, NCF2, NCF4, NCOA1, NCOA4, NCOR1, NCR3LG1, NCSTN, NDE1, NDEL1, NDUFA10, NDUFAF1, NDUFB3, NDUFB6, NEDD8, NEDD9, NETO2, NEURL4, NFAM1, NFE2, NFIL3, NFKBIB, NFKBIZ, NFX1, NFYA, NFYC, NIBAN1, NICOL1, NIN, NINJ1, NINJ2, NIPAL3, NKIRAS2, NLRC4, NLRP12, NLRX1, NMNAT1, NMT2, NOC2L, NOL11, NOL12, NOL9, NOP10, NOP53, NOP56, NOTCH1, NOXA1, NPEPL1, NPEPPS, NPIPB15, NPM1, NPTN, NQO2, NR1D2, NR2C2AP, NR3C2, NR6A1, NRBF2, NRDC, NSD1, NSD3, NSFL1C, NSMAF, NSMCE4A, NSUN3, NSUN4, NT5C2, NUAK2, NUDT3, NUMB, NUP153, NUP160, NUP188, NUP205, NUP214, NUP43, NUP58, NUP88, NUP98, OAZ1, OAZ2, OGA, OGFR, OLAH, OPA1, OPRL1, OR11A1, ORAI2, ORAI3, ORMDL1, OS9, OSBPL11, OSBPL2, OSBPL8, OSBPL9, OSCAR, OSER1, OSTF1, OTUD1, OTUD4, OTUD5, OVGP1, OXER1, P2RX1, P2RX2, P2RY13, PABIR3, PABPC1, PABPN1, PACSIN1, PACSIN2, PAF1, PAFAH1B1, PAFAH1B2, PAIP2, PAIP2B, PAK1, PAK2, PALM3, PANX2, PARP11, PARP15, PARP8, PARVG, PATJ, PCBP1, PCID2, PCMT1, PCNX1, PCSK1N, PCYT1A, PDCD11, PDCD2L, PDCD6IP, PDCD7, PDCL3, PDE4DIP, PDE8A, PDE9A, PDIA4, PDIK1L, PDK3, PDLIM7, PDPK1, PDSS2, PDZD8, PEBP1, PECAM1, PEF1, PELI2, PELO, PEX13, PEX3, PFKFB2, PFKFB3, PFKFB4, PFKM, PGAM1, PGAP1, PGAP6, PGD, PGK1, PGLS, PGS1, PHC1, PHC2, PHF10, PHF19, PHF20L1, PHF21A, PHF23, PHIP, PHKA2, PHOSPHO1, PHTF1, PIAS1, PICALM, PIEZO1, PIGX, PIK3C2B, PIK3CA, PIK3CB, PIK3CD, PIK3CG, PILRA, PIM3, PINK1, PIP4P2, PISD, PKN2, PLAU, PLAUR, PLBD1, PLCB2, PLCG2, PLD4, PLEK, PLEKHB1, PLEKHG1, PLEKHG4, PLEKHM1, PLEKHO2, PLP2, PLPP3, PLXDC2, PLXNA1, PLXNA3, PLXNC1, PMEPA1, PMPCB, PMS1, PMS2, PNPT1, POLDIP3, POLR1C, POLR1H, POLR2A, POLR2J, POLR3D, POLR3E, POLR3H, POMT2, POR, POTEF, PPFIA1, PPIA, PPM1A, PPM1B, PPM1D, PPM1F, PPM1K, PPM1M, PPOX, PPP1CA, PPP1R10, PPP1R12A, PPP1R13B, PPP1R16B, PPP1R18, PPP1R21, PPP1R35, PPP1R3D, PPP2CA, PPP2R2A, PPP3R1, PPP4R1, PPP4R2, PPRC1, PPT1, PPT2, PPTC7, PRAG1, PRDM2, PRDX5, PREX1, PRKACA, PRKAR1A, PRKCB, PRKCD, PRKCZ, PRMT5, PRPF39, PRR13, PRR3, PRRC1, PRXL2A, PSD4, PSEN1, PSENEN, PSME3IP1, PSMF1, PSTPIP1, PTAFR, PTBP3, PTEN, PTK2B, PTPDC1, PTPN6, PTPRC, PTPRE, PTPRJ, PTTG1IP, PUM2, PURB, PUS7, PXK, PXN, PYCARD, PYDC1, PYGL, QKI, QPCT, QRFP, R3HDM4, RAB10, RAB11FIP1, RAB11FIP4, RAB18, RAB1A, RAB20, RAB24, RAB27A, RAB2A, RAB31, RAB32, RAB35, RAB36, RAB37, RAB3D, RAB40C, RAB43, RAB5A, RAB5C, RAB7A, RABAC1, RABEP2, RABGEF1, RABGGTB, RABL2A, RAC1, RAC2, RAD1, RAD23B, RAE1, RAF1, RALB, RALBP1, RALGAPB, RALGDS, RALY, RANBP9, RAP1A, RAPGEF2, RARA, RASSF2, RASSF3, RASSF5, RB1CC1, RBFA, RBM22, RBM33, RBM39, RBM41, RBM47, RBM5, RBMS1, RBP7, RBPJ, RBSN, RC3H2, RCOR1, RELT, REM2, REPS2, RER1, RESF1, RETREG2, RFC2, RFLNB, RFX1, RFX2, RFXAP, RGL2, RGL4, RGS14, RGS19, RGS2, RGS3, RHOA, RHOB, RHOQ, RHOT1, RIC1, RIC8B, RILPL2, RIN3, RIPK3, RIPOR2, RIT1, RLIG1, RLIM, RMI1, RMND5A, RNASE1, RNASEH2C, RNASET2, RNF10, RNF111, RNF13, RNF130, RNF135, RNF141, RNF144B, RNF145, RNF149, RNF169, RNF19B, RNF34, RNF38, RNMT, RNPC3, ROCK1, ROPN1L, RP2, RPAIN, RPAP1, RPGR, RPL10, RPL10L, RPL21, RPL22, RPL23A, RPL29, RPL35, RPL7, RPL7L1, RPLP0, RPS2, RPS6KA1, RPS6KA5, RPSA, RRAGA, RRAGD, RRM2B, RRN3, RRP1, RRP12, RRP15, RRP1B, RSAD1, RSBN1L, RSPH14, RSPH9, RTF2, RTN3, RTTN, RXRA, RYBP, S100A6, S100A8, S100A9, S1PR1, S1PR4, SACS, SALL2, SAMD8, SANBR, SAP130, SAP25, SAP30BP, SAP30L, SASH3, SAT1, SBNO2, SCAF11, SCAI, SCAMP5, SCLY, SCML1, SCOC, SCYL2, SDCBP, SDHAF2, SDHB, SEC14L1, SEC31B, SELENOI, SELPLG, SEMA3B, SEMA4B, SEMA4D, SEPHS2, SEPTIN7, SERF2, SERINC3, SERPINA3, SERPINB1, SERPINF1, SETD6, SF3B2, SF3B3, SFMBT1, SFXN2, SFXN5, SH2B2, SH2D3C, SH3BP2, SH3BP5L, SH3GL1, SH3GLB1, SH3KBP1, SH3TC1, SHKBP1, SHLD2, SHPRH, SIAH2, SIDT1, SIGIRR, SIGLEC16, SINHCAF, SIPA1, SIPA1L1, SIPA1L2, SIRPB1, SIRPD, SIRT7, SKA2, SKI, SKIL, SLA, SLC11A1, SLC11A2, SLC12A6, SLC12A9, SLC15A3, SLC15A4, SLC16A3, SLC16A5, SLC16A7, SLC19A1, SLC22A1, SLC22A15, SLC22A4, SLC25A44, SLC2A11, SLC2A14, SLC2A3, SLC30A4, SLC31A1, SLC31A2, SLC35A2, SLC35A3, SLC35E1, SLC35F2, SLC36A1, SLC37A3, SLC38A1, SLC39A10, SLC40A1, SLC43A2, SLC44A2, SLC49A4, SLC4A7, SLC66A1, SLC66A2, SLC6A6, SLC8A1, SLC9A1, SLC9A8, SLC9D1, SLCO3A1, SLF2, SLX4IP, SMAD2, SMAD3, SMARCD3, SMCHD1, SMIM14, SMN1, SNAI3, SNAPC3, SNAPC5, SNX10, SNX11, SNX13, SNX21, SNX25, SNX27, SNX29, SNX3, SOAT1, SOD2, SORL1, SOS2, SOX8, SP1, SP3, SPACA6, SPAG9, SPATA2L, SPATA6, SPI1, SPIN3, SPON1, SPOP, SPOPL, SPRY1, SQOR, SQSTM1, SRA1, SRGN, SRM, SRMS, SRPK1, SRPRB, SRRD, SRSF10, SRSF2, SRSF4, SRXN1, SSH2, SSRP1, SSU72, ST3GAL6, ST6GAL1, ST6GALNAC2, ST6GALNAC3, STAG2, STAMBP, STAMBPL1, STARD3, STAT5A, STAT5B, STAU1, STEAP4, STK10, STK17B, STK3, STK4, STK40, STX10, STX16, STX3, STX5, STX7, STXBP3, STXBP5, STYXL1, SUDS3, SUMO1, SUN1, SUPT4H1, SUSD6, SVIL, SYF2, SYK, SYN2, SYNJ1, SYNJ2, SYNPO, SZRD1, TAB2, TACC1, TADA1, TADA2B, TAF10, TAF11, TAF4B, TAF7, TAGLN2, TALDO1, TANGO2, TANK, TAOK1, TAOK3, TARBP1, TARBP2, TARS2, TARS3, TASL, TASP1, TAX1BP3, TBC1D1, TBC1D10B, TBC1D14, TBC1D19, TBC1D22A, TBCC, TBCK, TBL1X, TBL1XR1, TBL1Y, TBPL1, TBXAS1, TCERG1, TCF7, TCIRG1, TCOF1, TCP11L2, TDP2, TECPR2, TENT4A, TERF2IP, TESPA1, TET2, TFDP1, TFE3, TFEB, TFRC, TG, TGFA, TGFBR2, TGM3, TGOLN2, THAP2, THBD, THBS3, THEMIS2, THOC5, THRAP3, THSD1, THUMPD1, THUMPD2, TIAM2, TIMM17B, TIMP2, TIPE2, TIRAP, TJP2, TKT, TLE2, TLE4, TLK2, TLR2, TLR4, TLR8, TM9SF2, TMA16, TMBIM1, TMBIM6, TMCC1, TMCO6, TMEM11, TMEM116, TMEM120A, TMEM120B, TMEM121B, TMEM127, TMEM138, TMEM154, TMEM167A, TMEM167B, TMEM184B, TMEM185B, TMEM192, TMEM216, TMEM234, TMEM25, TMEM263, TMEM267, TMEM41A, TMEM59, TMEM71, TMEM82, TMEM88, TMEM91, TMLHE, TMUB2, TMX2, TMX4, TNFAIP2, TNFRSF10C, TNFRSF1A, TNFRSF1B, TNFSF14, TNIP1, TNNI2, TOLLIP, TOM1, TOP1, TOP1MT, TOP3A, TOR1AIP1, TOR1AIP2, TOX4, TP53I11, TP53I3, TP53INP1, TPD52L2, TPM4, TPR, TPRG1L, TPST1, TRAF2, TRAF4, TRAF6, TRAPPC1, TRAPPC14, TRAPPC5, TREM1, TREML2, TREX2, TRIB1, TRIB2, TRIM27, TRIM34, TRIM39, TRIM4, TRIM54, TRIM8, TRIP6, TRIQK, TRMT10B, TRMT11, TRMT13, TRMT5, TRPC4AP, TRPC6, TSC22D3, TSEN2, TSEN34, TSG101, TSHZ3, TSLIG3A, TSPAN2, TSPO, TST, TTC19, TTC21B, TTC3, TTC39B, TTC39C, TTC4, TTI2, TTLL1, TTLL4, TUBA1A, TUBA4A, TUBB4B, TUBGCP4, TUFT1, TUG1, TULP3, TUT7, TWF2, TXN, TXNDC12, TXNL4B, TXNRD1, TYK2, TYROBP, TYW1, TYW3, U2SURP, UBALD2, UBAP1L, UBC, UBE2B, UBE2D3, UBE2D4, UBE2H, UBE2J2, UBE2W, UBE4B, UBIAD1, UBL3, UBN1, UBQLN2, UBR2, UBR4, UBTD1, UBXN2A, UBXN2B, UBXN4, UBXN6, UHRF2, UIMC1, ULK1, UNC119, UNC13D, UNC5CL, UNK, UPF1, UPF2, UPF3A, UPP1, UQCC1, URB2, URGCP, USB1, USE1, USF2, USP14, USP15, USP19, USP3, USP38, USP4, USP6, USPL1, UST, UTP25, UTP4, VAC14, VAMP3, VAMP4, VAPB, VARS2, VASP, VAV1, VCPIP1, VDR, VIM, VIPAS39, VNN1, VPS13B, VPS18, VPS25, VPS28, VPS37B, VSIG4, VSIG8, VTI1A, VWA1, WAC, WBP1L, WBP2, WDFY3, WDR1, WDR11, WDR13, WDR20, WDR26, WDR33, WDR36, WDR73, WDR74, WDR77, WDR90, WIPF1, WIPF2, WIPI2, WLS, WNT10A, WRNIP1, WWC3, WWP1, WWP2, XKR8, XPA, XPO4, XPO5, XPO6, XRN2, YAE1, YARS2, YEATS2, YES1, YIPF1, YIPF3, YIPF6, YPEL3, YPEL5, YWHAZ, YY1AP1, ZBED11, ZBTB1, ZBTB25, ZBTB33, ZBTB34, ZBTB39, ZBTB5, ZBTB7B, ZC3H11A, ZC3H12D, ZC3H3, ZC3H4, ZC3HC1, ZC4H2, ZDHHC12, ZDHHC18, ZDHHC3, ZDHHC7, ZEB1, ZEB2, ZER1, ZFAND2B, ZFAND3, ZFAND5, ZFP14, ZFP36, ZFP36L1, ZFP62, ZFP64, ZFP82, ZFPL1, ZFTA, ZFTRAF1, ZFYVE1, ZFYVE16, ZGLP1, ZMIZ1, ZMPSTE24, ZMYM6, ZMYND19, ZNF106, ZNF141, ZNF143, ZNF146, ZNF148, ZNF169, ZNF18, ZNF20, ZNF200, ZNF23, ZNF248, ZNF251, ZNF26, ZNF267, ZNF280C, ZNF280D, ZNF3, ZNF30, ZNF302, ZNF320, ZNF33A, ZNF345, ZNF354B, ZNF394, ZNF397, ZNF438, ZNF461, ZNF485, ZNF516, ZNF529, ZNF540, ZNF548, ZNF551, ZNF552, ZNF563, ZNF571, ZNF573, ZNF586, ZNF594, ZNF607, ZNF621, ZNF638, ZNF646, ZNF714, ZNF732, ZNF746, ZNF765, ZNF783, ZNF786, ZNF787, ZNF789, ZNF800, ZNF814, ZNF844, ZNF85, ZNF865, ZNHIT6, ZSWIM5, ZSWIM6, ZSWIM8, ZXDC, ZZEF1, ZZZ3
Column: pone.0150262.s004.xlsx-Sheet1-Unnamed_13
Caption: compared with the HCs, indicating that the expression of these genes was state-dependently changed (**S2 Table**)  List of differentially expressed 3,066 probes.(XLSX)  Click here for additional data file

Paper: PMC4771207
